Gene lists read by software from the paper's tables and supplementary files (Rummagene). Names were converted to human gene symbols, whatever the organism studied; row order is not kept.

Genes (1587): A2M, ABCA1, ABCC5, ABCD1, ABCG1, ABHD12, ABHD14B, ABHD17A, ABHD3, ABI1, ABI3, ABR, ABRACL, ACAA1, ACADM, ACADVL, ACAP2, ACER3, ACP2, ACP5, ACSL1, ACTB, ACTR2, ACTR3, ADA, ADA2, ADAM28, ADAM9, ADAMDEC1, ADAP2, ADAR, ADI1, ADIPOR1, ADORA3, ADPGK, ADRB2, AHR, AIF1, AKNA, AKR1A1, AKR1B1, AKR7A2, ALAS1, ALDH16A1, ALDH2, ALG2, ALOX5, ALOX5AP, AMDHD2, AMPD3, ANAPC16, ANKH, ANKRD13A, ANKRD13D, ANOS1, ANTXR1, ANXA1, ANXA11, ANXA5, AOAH, AP1B1, AP2A2, AP2M1, AP2S1, AP3B1, APBB1IP, APBB3, APEX2, APH1B, APLP2, APOBEC3C, APOBR, APOC1, APOE, APOL6, APPL2, APRT, ARAP1, ARF3, ARF6, ARHGAP17, ARHGAP18, ARHGAP25, ARHGAP26, ARHGAP27, ARHGAP4, ARHGAP45, ARHGAP9, ARHGDIB, ARHGEF40, ARID3A, ARID5A, ARL5A, ARL6IP1, ARL6IP4, ARL6IP5, ARL8B, ARLN, ARPC1A, ARPC1B, ARPC2, ARPC3, ARPC4, ARPC5, ARPIN, ARRB1, ARRB2, ARSA, ASAH1, ASAP1, ASCL2, ASXL2, ATF5, ATF6, ATG10, ATG16L2, ATG4C, ATG7, ATOX1, ATP11A, ATP13A1, ATP1A1, ATP2B1, ATP5F1D, ATP5F1E, ATP5IF1, ATP5MC3, ATP5MF, ATP5MG, ATP5MJ, ATP5PB, ATP5PD, ATP6AP1, ATP6AP2, ATP6V0A1, ATP6V0B, ATP6V0D1, ATP6V0D2, ATP6V0E1, ATP6V1A, ATP6V1B2, ATP6V1C1, ATP6V1D, ATP6V1E1, ATP6V1F, ATP6V1G1, ATP8B4, ATPAF2, ATRAID, AXL, B2M, B3GNT5, BAG1, BARX1, BAX, BBLN, BCAP31, BCL2L1, BEST1, BHLHE40, BHLHE41, BID, BLOC1S1, BLOC1S2, BLTP3A, BLVRB, BMF, BMP2K, BNIP2, BORCS8, BRI3, BRI3BP, BRK1, BROX, BST2, BTG2, BTK, C14orf119, C19orf53, C1QA, C1QB, C1QC, C2, C3, C3AR1, C5AR1, C5AR2, C6orf62, CABLES1, CADM1, CALHM6, CALM3, CAP1, CAPG, CAPNS1, CAPRIN2, CAPZA1, CAPZA2, CAPZB, CARD16, CARD19, CARD6, CASP1, CASP4, CAT, CCDC69, CCL3, CCL3L1, CCL4, CCL4L2, CCM2, CCR1, CCR3, CCS, CD14, CD163, CD163L1, CD164, CD180, CD1D, CD2AP, CD300A, CD300LF, CD302, CD33, CD36, CD38, CD4, CD40, CD44, CD53, CD59, CD63, CD68, CD74, CD81, CD83, CD84, CD86, CD9, CDC42SE1, CDC50A, CDK5, CDKN1A, CDKN1C, CDV3, CEBPB, CEBPD, CEPT1, CFD, CFL1, CFLAR, CFP, CGAS, CHCHD1, CHCHD10, CHCHD7, CHI3L1, CHMP1B, CHMP2A, CHMP3, CHMP4A, CHP1, CHPT1, CHST15, CHURC1, CIAO2A, CIB1, CIMAP1B, CISD2, CISD3, CKLF, CLEC7A, CLIC1, CLN5, CLN8, CLPTM1, CLTA, CLTC, CMKLR1, CMPK2, CMTM3, CMTM6, CMTM7, CNDP2, CNPY3, COA5, COA6, COLGALT1, COMMD4, COMMD5, COMMD7, COMMD8, COMMD9, COPE, COPS9, COQ2, CORO1A, CORO1B, CORO7, COTL1, COX14, COX17, COX4I1, COX5A, COX5B, COX6B1, COX7B, COX7C, COX8A, COXFA4, COXFA4L3, CPM, CPPED1, CPQ, CPT1A, CPT2, CPVL, CR1, CREBL2, CREG1, CREM, CRYBA2, CRYBA4, CRYBB1, CRYBG1, CRYL1, CSF1R, CSF2RA, CSF2RB, CSF3R, CSK, CST3, CSTB, CTBS, CTNNB1, CTSA, CTSB, CTSC, CTSD, CTSH, CTSL, CTSS, CTSZ, CTTNBP2, CX3CR1, CXCL1, CXCL12, CXCL16, CXCL8, CYB561A3, CYB5R4, CYBA, CYBB, CYBC1, CYFIP1, CYP1B1, CYP27A1, CYP46A1, CYREN, CYRIA, CYRIB, CYSLTR1, CYSTM1, CYTH4, CYTL1, DAB2, DAPK1, DAPP1, DAZAP2, DBI, DBNL, DBP, DDIT4L, DDT, DDX60L, DEF6, DENND10, DENND11, DENND3, DGKZ, DHRS3, DHRS4L2, DISC1, DMXL2, DNAJC13, DNAJC4, DNAJC5, DNASE2, DNM2, DNPH1, DOCK10, DOCK2, DOCK4, DOCK8, DOK1, DPEP2, DPP7, DPYD, DRAM1, DRAM2, DSC2, DSE, DTX2, DTX3L, DUSP1, DUSP22, DUSP23, DUSP3, DUSP6, DVL3, DYNLL1, EBI3, ECH1, ECHDC2, EDEM2, EEPD1, EFCAB14, EFHD2, EFR3A, EHBP1L1, EHD1, EIF2AK2, EIF3G, EIF3K, EIF4EBP2, EIF6, ELF1, ELL2, ELMO1, EMC3, EMILIN2, ENG, ENHO, ENOSF1, ENTPD1, EPAS1, EPB41L3, EPHX1, EPN1, EPS15, EPSTI1, ERBIN, ERCC1, ERP29, ETFRF1, ETHE1, ETNK1, ETS2, ETV5, ETV6, EVI2A, EVI2B, EVL, EXOC3, F11R, FAABTP, FABP3, FABP5, FAH, FAM120A, FAM120AOS, FAM174C, FAM20A, FAM20C, FAM50A, FAM78A, FAM89A, FAM89B, FAM91A1, FBXL15, FCER1G, FCGR1A, FCGR2A, FCGR3A, FCGRT, FCHO2, FDX1, FERMT3, FGL2, FHIT, FIS1, FKBP15, FKBP1A, FKBP2, FKBP5, FLI1, FLII, FMN1, FMNL1, FMNL2, FMNL3, FNIP2, FOLR2, FOXO3, FPR1, FPR3, FTH1, FTL, FUCA1, FUCA2, FUOM, FURIN, FXYD5, FYB1, FYRD1, G0S2, GAA, GAB3, GABARAP, GABARAPL1, GABRE, GAK, GAL3ST4, GALC, GALE, GALM, GALNT1, GALNT10, GAPDH, GAS7, GATM, GBA1, GCA, GCC2, GCHFR, GCLC, GCNT1, GDE1, GFRA2, GGA1, GGA2, GIMAP1, GIMAP4, GIMAP6, GIMAP8, GIT2, GK, GLA, GLB1, GLIPR1, GLMP, GLRX, GLUL, GM2A, GMFG, GMIP, GMPR2, GNA13, GNAI2, GNAS, GNB4, GNG5, GNPDA1, GNPTAB, GNPTG, GNS, GPNMB, GPR108, GPR137B, GPR160, GPR34, GPR65, GPR82, GPRC5C, GPRIN3, GPSM3, GPX3, GPX4, GRB2, GRINA, GRK2, GRN, GSN, GSTK1, GSTO1, GSTP1, GSTZ1, GTF3A, GTF3C6, GUSB, GYG1, H2AC6, H2AJ, H6PD, HADH, HADHB, HAGH, HAVCR2, HBD, HBEGF, HCK, HCLS1, HCST, HDLBP, HERC5, HERPUD1, HEXA, HEXB, HHEX, HIF1A, HIGD2A, HINT1, HINT2, HIPK2, HLA-A, HLA-B, HLA-C, HLA-DMA, HLA-DMB, HLA-DPA1, HLA-DPB1, HLA-DRA, HLA-DRB1, HLA-E, HLX, HM13, HMGA1, HMGCL, HMOX1, HNMT, HNRNPF, HOMER3, HPGDS, HPS1, HPS3, HPS5, HRH2, HS3ST1, HSD17B11, HSD17B14, HSD17B4, HSDL2, HTATIP2, ICAM1, ID2, ID3, IDH1, IDH2, IER5L, IFI16, IFI30, IFI35, IFI44, IFI44L, IFI6, IFIH1, IFIT1, IFIT2, IFIT3, IFNAR1, IFNAR2, IFNGR1, IFNGR2, IGF2BP3, IGF2R, IGFLR1, IGSF6, IKZF1, IL10RA, IL10RB, IL13RA1, IL17RA, IL1B, IL4I1, IL6R, IL7R, ILRUN, INAFM2, INPP5D, INPPL1, IQGAP1, IQGAP2, IRAG2, IRAK3, IRF1, IRF2, IRF8, ISCU, ISG15, ITGAV, ITGB1, ITGB2, ITGB5, ITGB7, ITM2B, ITPR2, ITPRIPL2, ITSN2, JAG1, JAK1, JAML, JDP2, JTB, KCNC3, KCNE3, KCNK6, KCTD12, KDM2B, KLF3, KLHDC8B, KLHL36, KRCC1, KTN1, KYNU, LACC1, LAGE3, LAIR1, LAMP1, LAMP2, LAMTOR1, LAMTOR2, LAMTOR4, LAP3, LAPTM5, LASP1, LCP1, LCP2, LDHA, LEPROT, LGALS8, LGMN, LIMD2, LIMS1, LIPA, LITAF, LMAN2, LMBRD1, LMO2, LPAR6, LPCAT1, LPCAT2, LPCAT3, LPIN2, LRMDA, LRP10, LRPAP1, LRRC25, LRRC39, LRRC4, LRRC8C, LRRFIP1, LRRK2, LSP1, LST1, LTB, LTBR, LY86, LY96, LYL1, LYN, LYPD1, LYPLA1, LYPLAL1, LYSET, LYSMD2, LYZ, M6PR, MACROH2A1, MAF, MAFB, MAFG, MAGT1, MAN1C1, MAN2A1, MAN2B2, MANBA, MAP3K1, MAP3K11, MAP3K5, MAP3K8, MAPKAPK3, MAPRE1, MARCHF1, MARCHF2, MARCKS, MARCO, MAT2A, MAVS, MAX, MBD4, MBNL1, MBP, MCFD2, MCOLN1, MCRIP2, MDM2, ME1, MEF2A, MEF2C, MELTF, MERTK, METRNL, METTL23, MFSD1, MFSD12, MGAT1, MGAT4A, MGLL, MGST2, MGST3, MIA2, MICAL1, MICOS10, MIDEAS, MIEN1, MIF4GD, MILR1, MIS18BP1, MITF, MKNK1, MLXIP, MMD, MMP14, MMP2, MMP24OS, MMP9, MMRN2, MOB1A, MPEG1, MPP1, MPV17, MR1, MRC1, MRO, MRPL34, MRPL40, MRPL41, MRPL54, MRPL57, MS4A4A, MS4A6A, MS4A7, MSN, MSR1, MSRB1, MSRB2, MT-CO2, MT-ND3, MT-ND4, MTCH2, MTHFD1L, MTHFS, MTMR14, MTUS1, MX1, MXD1, MXD4, MYD88, MYH9, MYL12A, MYL12B, MYL5, MYL6, MYO1E, MYO1F, MYO5A, MYO9B, NAA20, NAAA, NABP1, NADK, NAGA, NAGK, NAGLU, NAIP, NAMPT, NANS, NBDY, NCEH1, NCF1, NCF2, NCF4, NCKAP1L, NCOA3, NCOA4, NCOR2, NCSTN, NDUFA1, NDUFA11, NDUFA13, NDUFA2, NDUFAF8, NDUFB1, NDUFB3, NDUFB5, NDUFB7, NDUFB8, NDUFV2, NDUFV3, NECAP2, NEDD8, NEK6, NENF, NEU1, NEURL2, NFAM1, NFATC2, NFATC3, NFE2L2, NFKBIA, NFKBIE, NHERF1, NHLRC3, NIBAN1, NINJ1, NINJ2, NISCH, NKG7, NME3, NMI, NMRAL1, NMRK1, NOP10, NOTCH1, NPC1, NPC2, NPL, NQO2, NR1H3, NR3C1, NR4A2, NRBF2, NRIP1, NRP1, NT5DC1, NT5DC2, NTAN1, NUAK1, NUBP1, NUDT14, NUDT22, NUDT3, NUDT5, NUP214, NUPR1, OAS1, OAZ1, OCEL1, OGFR, OGFRL1, OLFML2B, OLFML3, OLR1, ORAI3, OS9, OSBPL11, OSBPL8, OSGEP, OSTF1, OSTM1, OTOA, OTULINL, OXA1L, OXLD1, P2RX4, P2RY13, P2RY6, PABPC1, PADI2, PAG1, PAK1, PAK2, PARL, PARP14, PARP4, PARP9, PARVG, PCBD1, PCBP1, PCBP2, PCGF5, PCNA, PCYOX1L, PDCD10, PDCD6, PDGFB, PDK4, PDPN, PDPR, PDXK, PECAM1, PELI1, PEPD, PFDN5, PFKFB2, PFKFB3, PFKL, PFN1, PGAP6, PGBD5, PGD, PGK1, PGLS, PGPEP1, PI4K2A, PICALM, PIGP, PIGT, PIK3AP1, PIK3CD, PIK3CG, PIK3IP1, PIK3R1, PIK3R5, PILRA, PIM1, PIP4K2A, PKD2L1, PKIB, PKM, PKN1, PLA2G15, PLA2G7, PLAU, PLAUR, PLBD1, PLCB2, PLCG2, PLD3, PLD4, PLEC, PLEK, PLEKHA2, PLEKHB2, PLEKHG5, PLEKHM2, PLEKHO1, PLEKHO2, PLIN2, PLSCR1, PLTP, PLXDC2, PLXNC1, PLXND1, PMAIP1, PMVK, PNKD, PNPO, POLD4, POLR2J, POLR2L, POMP, POU2F2, PPARD, PPCS, PPIF, PPM1M, PPM1N, PPP1CA, PPP1R18, PPP1R21, PPP1R9B, PPP2R3C, PPP4C, PPP6R1, PPT1, PRAM1, PRDM1, PRDX1, PRDX3, PRDX6, PREX1, PRKAR1A, PRKAR2A, PRKCA, PROCR, PRR13, PRR15, PSAP, PSEN1, PSENEN, PSMB3, PSMB8, PSMC4, PSME1, PSMG2, PTAFR, PTBP3, PTCRA, PTGS1, PTP4A2, PTPMT1, PTPN18, PTPN6, PTPRC, PTPRE, PTPRJ, PTPRO, PTRHD1, PURA, PYCARD, PYGL, QKI, QPRT, RAB11FIP1, RAB13, RAB20, RAB29, RAB31, RAB32, RAB42, RAB5C, RAB5IF, RAB7A, RAB8A, RAB9A, RABEP1, RABGAP1L, RAC1, RAC2, RALGAPA2, RAP1A, RAP1B, RAP2A, RAP2B, RAPGEF1, RARRES2, RASGEF1B, RASGRP3, RASSF2, RASSF4, RASSF5, RB1, RBM47, RBMS1, RCBTB2, RCC2, RCSD1, REEP4, REL, RELT, RENBP, RER1, RETN, REX1BD, RGL2, RGS1, RGS10, RGS19, RHBDF2, RHOA, RHOB, RHOF, RHOG, RHOQ, RILP, RILPL2, RIN3, RNASE1, RNASE6, RNASEH2B, RNASEH2C, RNASET2, RNF13, RNF130, RNF135, RNF141, RNF149, RNF166, RNF181, RNF19B, RNF213, RNF7, RNPEP, RNPEPL1, RPA2, RPL12, RPL36AL, RPN2, RPP25, RPS27L, RPS6KA1, RPS6KA3, RPS6KB2, RRAGD, RREB1, RTCA, RUNX1, RUNX3, RXRA, S100A1, S100A11, S100A13, S100A4, S100A6, S100A8, S100A9, S100B, SAMHD1, SAMSN1, SASH3, SAT1, SCAF11, SCAMP2, SCAND1, SCARB1, SCARB2, SCIMP, SCP2, SCPEP1, SDC2, SDCBP, SDCCAG8, SDF2L1, SDHC, SDSL, SEC11A, SEC14L1, SEL1L, SELENOF, SELENOH, SELENOP, SELENOT, SEPHS2, SERF2, SERINC3, SERP1, SERPINA1, SERPINB1, SERPINB6, SERPINB8, SETX, SFMBT2, SFT2D1, SFT2D2, SGK1, SGK3, SGPL1, SGPP1, SGTB, SH2B3, SH3BGRL, SH3BGRL3, SH3BP1, SH3BP2, SH3KBP1, SH3TC1, SHKBP1, SIGIRR, SIGLEC1, SIGLEC10, SIGLEC14, SIL1, SIPA1, SIRPA, SKAP2, SKIL, SLA, SLC12A5, SLC15A3, SLC16A3, SLC17A5, SLC23A2, SLC25A13, SLC25A20, SLC25A39, SLC25A5, SLC29A1, SLC2A5, SLC30A1, SLC31A1, SLC31A2, SLC35F6, SLC36A1, SLC37A2, SLC38A10, SLC38A6, SLC38A7, SLC3A2, SLC40A1, SLC43A2, SLC44A1, SLC45A4, SLC46A3, SLC49A4, SLC66A1, SLC67A1, SLC6A6, SLC7A2, SLC7A7, SLC7A8, SLC8A1, SLC8B1, SLC9A9, SLCO2B1, SLFN5, SMAD7, SMAGP, SMAP2, SMIM1, SMIM19, SMIM20, SMIM30, SMIM7, SMOX, SMPDL3A, SMS, SMUG1, SMURF2, SNAP23, SNAP29, SNAPC5, SNCA, SNF8, SNRNP25, SNX18, SNX2, SNX24, SNX27, SNX3, SNX30, SNX5, SNX6, SNX8, SNX9, SOAT1, SOCS2, SOD2, SORL1, SP100, SP110, SP140L, SPATS2L, SPG21, SPI1, SPINT2, SPNS1, SPP1, SPPL2A, SPRED1, SQOR, SQSTM1, SRA1, SRGN, SRP14, SRSF9, SSH1, ST14, ST3GAL1, ST3GAL6, ST6GAL1, ST8SIA4, STAT1, STAT2, STK10, STK17A, STK4, STK40, STOM, STUB1, STX12, STX3, STX4, STX6, STX7, STXBP2, SUCNR1, SUMF1, SUMF2, SUMO3, SUPT4H1, SURF1, SUSD3, SUSD6, SWAP70, SYCE1L, SYK, SYNGR2, SYS1, SYT6, TAB2, TACC1, TADA3, TAF10, TAF12, TAF9, TAGAP, TAGLN2, TALDO1, TANGO2, TAOK3, TAPBP, TASL, TAX1BP3, TBC1D1, TBC1D22A, TBC1D4, TBXAS1, TCIRG1, TEN1, TESC, TEX264, TFEC, TFPT, TGFB1, TGFBI, TGFBR1, TGFBR2, TGOLN2, THEMIS2, TIGAR, TIMM10, TIMM8B, TIMMDC1, TIMP1, TIMP2, TIPARP, TIPE2, TK2, TLE3, TLN1, TLR1, TLR2, TLR4, TLR5, TLR6, TLR7, TLR8, TM2D2, TM6SF1, TM9SF2, TMA7, TMBIM4, TMBIM6, TMC6, TMC8, TMED5, TMEM106A, TMEM123, TMEM126B, TMEM127, TMEM144, TMEM14B, TMEM14C, TMEM176A, TMEM176B, TMEM179B, TMEM208, TMEM219, TMEM230, TMEM243, TMEM248, TMEM268, TMEM37, TMEM50A, TMEM51, TMEM59, TMEM60, TMEM70, TMEM80, TMEM86A, TMEM87B, TMEM9B, TMIGD3, TMSB4X, TMT1A, TNFAIP3, TNFAIP8, TNFRSF1A, TNFRSF1B, TNFSF10, TNFSF12, TNFSF13B, TNRC18, TOMM7, TOR2A, TOR3A, TPCN1, TPD52L2, TPM3, TPP1, TPP2, TPST2, TPT1, TRABD, TRADD, TRAF3IP3, TRAPPC10, TRAPPC2L, TRAPPC3, TRAPPC6A, TRDN, TREM2, TRIB1, TRIM22, TRIM25, TRIM38, TRIM56, TRIM8, TRIOBP, TRIP12, TRPS1, TSLIG1, TSPAN14, TSPAN4, TSPYL1, TST, TSTD1, TTYH3, TUBA1C, TUSC2, TWF1, TWF2, TXNDC12, TXNDC17, TXNRD1, TYMP, TYROBP, UBA52, UBAC1, UBASH3B, UBB, UBE2F, UBE2L3, UBE2L6, UBE2Q1, UBE4A, UCP2, UFC1, UNC50, UNC5B, UNC93B1, UPP1, UQCC5, UQCR10, UQCR11, UQCRB, UROS, USF2, VAMP3, VAMP8, VASH1, VASP, VAV1, VEGFB, VKORC1, VMA21, VMP1, VPS13C, VPS26A, VPS28, VPS29, VPS33A, VPS41, VSIG4, VSIR, VTI1B, WAS, WASF2, WASHC2C, WASHC4, WBP1L, WDR1, WDR26, WDR77, WDR81, WIPF1, WIPI2, WNK1, WNT5A, WWP1, YPEL3, YPEL5, YWHAB, YWHAH, ZBTB7A, ZC3HAV1, ZDHHC12, ZDHHC24, ZDHHC3, ZDHHC4, ZDHHC5, ZEB2, ZFAND6, ZFP36L2, ZFPM1, ZNF106, ZNF124, ZNF217, ZNF267, ZNF331, ZNF385A, ZNF524, ZNF688, ZNF706, ZNF710
Column: pnas.2123476119.sd01.xlsx-Dataset_1C-Marker_genes_of_clusters_in_the_organoid-microglia_coculture_microglia

Genes (623): ACTA2, ACTG1, ACTL6A, ACYP1, AKAP12, ALYREF, ANAPC11, ANLN, ANP32A, ANP32B, ANP32E, ANXA6, APOLD1, ARHGAP11A, ARHGEF39, ARL2, ARL6IP1, ASF1B, ASPM, ASRGL1, ATAD2, ATAD5, AURKA, AURKB, BANF1, BARD1, BCL2L12, BIRC5, BLM, BORA, BRCA1, BRCA2, BRD8, BTG3, BUB1, BUB1B, BUB3, C12orf57, C1QTNF3, C21orf58, CALM2, CALM3, CALR, CAP2, CARHSP1, CBX1, CBX3, CBX5, CCDC14, CCDC167, CCDC18, CCDC34, CCDC77, CCN1, CCNA1, CCNA2, CCNB1, CCNB1IP1, CCNB2, CCND1, CCNF, CCNG1, CCT4, CCT5, CD99, CDC20, CDC25B, CDC25C, CDC6, CDCA2, CDCA3, CDCA4, CDCA5, CDCA7, CDCA7L, CDCA8, CDH11, CDH15, CDK1, CDK2, CDK4, CDK5RAP2, CDKN2C, CDKN2D, CDKN3, CDT1, CENPA, CENPC, CENPE, CENPF, CENPH, CENPK, CENPL, CENPM, CENPN, CENPQ, CENPU, CENPV, CENPW, CEP135, CEP152, CEP192, CEP55, CEP57L1, CEP70, CEP78, CHAF1A, CHEK1, CIP2A, CIT, CKAP2, CKAP2L, CKAP5, CKS1B, CKS2, CLCN5, CLSPN, CMC2, CNIH4, CNTLN, CNTRL, COL4A2, COL6A3, COX8A, CPAP, CSE1L, CSRP2, CTNNAL1, CYC1, DBF4, DCAF7, DCTN3, DCXR, DDB2, DDX39A, DEK, DEPDC1, DEPDC1B, DES, DESI2, DHFR, DIAPH3, DLGAP5, DNAJC9, DNMT1, DTL, DTYMK, DUT, DYNC2I2, E2F1, E2F7, E2F8, ECI1, ECI2, ECT2, EEF1B2, EEF1D, EGR1, EIF3L, EMC9, EMILIN1, EMP2, ENAH, ENO3, EPB41L2, ERH, ESCO2, EXOSC8, EZH2, FADS1, FAM111B, FANCD2, FANCI, FBL, FBLN1, FBXO5, FEN1, FGFR4, FN1, FOS, FOSB, FOXM1, FSTL1, FUS, FXYD1, G2E3, GAS2L3, GDI2, GINS1, GINS2, GINS4, GKAP1, GLIPR2, GLO1, GLRX5, GMNN, GMPS, GNG5, GPC3, GPSM2, GRK6, GSTP1, GTSE1, H1-10, H1-2, H1-3, H1-4, H1-5, H2AC11, H2AC12, H2AC20, H2AX, H2AZ1, H2AZ2, H3-3A, H3C2, H3C8, H4C3, HACD3, HAUS1, HDGF, HELLS, HES1, HES4, HES5, HIRIP3, HJURP, HMG20B, HMGA2, HMGB1, HMGB2, HMGB3, HMGN1, HMGN2, HMGN3, HMMR, HNRNPA0, HNRNPA1, HNRNPA1L3, HNRNPA2B1, HNRNPA3, HNRNPAB, HNRNPD, HNRNPH3, HNRNPM, HNRNPR, HNRNPUL1, HP1BP3, HSP90B1, HSPB1, HSPD1, ID1, IGFBP2, IGFBP5, IKBIP, ILF2, ILF3, IMPDH2, INCENP, IPO5, ISYNA1, ITGB3BP, JPT1, JSRP1, JUN, KANK2, KHDRBS1, KIF11, KIF14, KIF15, KIF18A, KIF18B, KIF20A, KIF20B, KIF22, KIF23, KIF2C, KIF4A, KIF5B, KIFC1, KLHL41, KMT5A, KNL1, KNSTRN, KNTC1, KPNA2, LBR, LDHA, LDHB, LGALS1, LIG1, LMNA, LMNB1, LMNB2, LMO7, LSM2, LSM4, LSM5, LTBP4, MACROH2A1, MAD2L1, MAD2L2, MANF, MASTL, MAZ, MCM10, MCM2, MCM3, MCM4, MCM5, MCM7, MDK, MELK, METRN, MFGE8, MGME1, MIS18A, MIS18BP1, MKI67, MMS22L, MND1, MPPED2, MRPL51, MSC, MT2A, MXD3, MYBL2, MYH10, MYL11, MYL4, MZT1, MZT2A, MZT2B, NAP1L1, NASP, NCAPD2, NCAPD3, NCAPG, NCAPG2, NCAPH, NDC80, NDE1, NEB, NEIL3, NEK2, NELFE, NES, NEXN, NKAIN4, NME4, NMU, NONO, NOTCH3, NPM1, NRM, NSD2, NUCKS1, NUCLEOLIN, NUDCD2, NUDT1, NUF2, NUSAP1, OIP5, ORC6, PA2G4, PAICS, PARP1, PARPBP, PBK, PCLAF, PCNA, PCOLCE, PDCD5, PDIA6, PDLIM3, PDLIM4, PHF19, PHGDH, PIF1, PIMREG, PIN1, PITX1, PITX2, PKM, PKMYT1, PLIN3, PLK1, PLK4, PLS3, PMP22, PNRC2, POC1A, POLA2, POLD2, POLD3, POLQ, PPDPF, PPIA, PPP1CC, PPP1R14B, PPP1R35, PPP2R3B, PRC1, PRIM1, PRKDC, PRR11, PSIP1, PSMC3, PSMC3IP, PSME2, PSRC1, PTBP1, PTGES3, PTMA, PTMS, PTTG1, PXDN, PXMP2, RAB34, RACGAP1, RACK1, RAD21, RAD51AP1, RALY, RAN, RANBP1, RANGAP1, RBBP7, RBM24, RBMX, RFC1, RFC3, RFC4, RFLNB, RHEB, RHNO1, RNF26, RPA3, RPL10, RPL10A, RPL11, RPL12, RPL13, RPL13A, RPL14, RPL15, RPL18, RPL18A, RPL19, RPL21, RPL22, RPL22L1, RPL23, RPL23A, RPL26, RPL27, RPL27A, RPL29, RPL3, RPL30, RPL31, RPL32, RPL35, RPL35A, RPL36, RPL36A, RPL37, RPL37A, RPL38, RPL39, RPL39L, RPL4, RPL41, RPL5, RPL6, RPL7, RPL7A, RPL8, RPL9, RPLP0, RPLP1, RPLP2, RPS10, RPS11, RPS12, RPS14, RPS15, RPS15A, RPS16, RPS17, RPS18, RPS19, RPS2, RPS20, RPS21, RPS23, RPS24, RPS25, RPS27A, RPS29, RPS3, RPS3A, RPS4X, RPS5, RPS6, RPS7, RPS8, RPS9, RPSA, RRM1, RRM2, RTKN2, RUVBL2, SAC3D1, SACK1D, SAE1, SAP30, SAPCD2, SCLT1, SEPHS1, SEPTIN10, SEPTIN11, SEPTIN7, SERBP1, SESN3, SET, SFPQ, SGCA, SGO1, SGO2, SHCBP1, SIVA1, SIX1, SKA1, SKA2, SKA3, SKP2, SLC25A6, SMC1A, SMC2, SMC3, SMC4, SMC6, SMPX, SMTN, SNRPA, SNRPB, SNRPD1, SNRPD2, SNRPD3, SNRPE, SNRPF, SNRPG, SPAG5, SPATS2L, SPC24, SPC25, SPDL1, SRI, SRPK1, SRSF10, SRSF2, SRSF3, SRSF7, SSRP1, STIL, STK26, STMN1, SUN2, SUPT16H, SYNE2, TACC3, TCF21, TICRR, TIMELESS, TIPE1, TK1, TMEM106C, TMEM97, TMPO, TMSB15A, TNNI1, TNNT1, TNNT2, TOP2A, TPM1, TPM2, TPM4, TPR, TPX2, TRIM28, TROAP, TTK, TUBA1B, TUBA1C, TUBB, TUBB4B, TUBB6, TUBG1, TYMS, UACA, UBA2, UBALD2, UBE2C, UBE2I, UBE2S, UBE2T, UHRF1, UQCC2, USP1, USP13, VIM, VRK1, WDHD1, WEE1, XRCC2, XRCC6, YBX1, YBX3, YWHAE, ZGRF1, ZMYM1, ZWINT
Column: pnas.2123476119.sd01.xlsx-Dataset_1D-Marker_genes_of_clusters_in_the_organoid-microglia_coculture_cycling

Genes (562): A1BG, AAMDC, ACKR3, ACTN4, ADAMTS1, ADAMTS5, AEBP1, AGPAT2, AGR3, AHNAK, AKR1B10, ALCAM, ALDH1A1, ALDH1A2, ALKBH7, AMIGO2, AMN, AMOTL2, ANP32B, ANXA1, ANXA11, ANXA2, ANXA3, ANXA4, APOA1, AQP1, ARHGAP29, ARHGEF3, ARID5B, ARL6IP4, ASH2L, ASPHD1, ASS1, ATF3, ATP1A1, ATP5MC2, ATP7B, BAG2, BCAM, BCO2, BDKRB1, BET1, BLVRB, BMP4, BNC1, BSG, BST2, BTF3, C12orf57, C19orf33, C1QL1, CALD1, CAPN2, CARNS1, CAST, CAV1, CAV2, CAVIN1, CCDC80, CCN1, CD151, CD55, CDC42EP1, CDC42EP5, CDCA7L, CDH1, CDH11, CDH3, CDH7, CDK4, CDKN1C, CDON, CEBPB, CEBPD, CFAP68, CFI, CGN, CHN1, CHPF, CIRBP, CKAP4, CLDN3, CLDN4, CLDN6, CLDN7, CLIC1, CLIC3, CLMN, CLTB, COBLL1, COL11A1, COL14A1, COL15A1, COL18A1, COL1A1, COL1A2, COL21A1, COL3A1, COL5A1, COL5A2, COL6A1, COL6A2, COL8A2, COL9A3, COMT, COPZ2, CPS1, CRB2, CREB3L1, CREB3L2, CRISPLD2, CRLS1, CSRP1, CSRP2, CTNNAL1, CTSH, CUTA, CUX1, CYB5A, CYB5R3, CYSTM1, DAP, DCN, DDOST, DDR2, DGAT1, DIAPH2, DISP1, DLK1, DMKN, DNAJC22, DPP4, DSC2, DSC3, DSG2, DSP, EDN1, EEF1A1, EEF1B2, EEF1D, EFEMP1, EFEMP2, EFNA1, EFNB2, EIF3E, EIF3M, EIF4EBP1, ELF3, EMP2, EMP3, EPAS1, EPCAM, EPHX2, EPS8L1, EPS8L2, ERBB3, ESD, ETS2, EZR, F3, FABP1, FAM107B, FAM114A1, FAU, FBXO17, FBXO2, FGF9, FILIP1L, FIS1, FKBP10, FKBP11, FKBP7, FLNC, FLRT2, FLRT3, FMOD, FOSL2, FRAS1, FRMD4B, FRZB, FSTL3, FXYD3, FXYD5, GALNT12, GAS1, GATA6, GCA, GCHFR, GDF15, GFPT2, GJA1, GLS, GOLIM4, GPRC5A, GPRC5C, GPX8, GSTA1, GSTP1, HACL2, HAND1, HAND2, HCFC1R1, HDDC2, HDLBP, HEBP1, HEBP2, HES1, HHIP, HINT1, HNRNPA1, HOOK1, HOXC8, HSBP1L1, HSD17B11, HSPB7, IFITM1, IFITM2, IFITM3, IGFBP3, IGFBP4, IGFL2, IL6ST, ISYNA1, ITGA1, ITGA3, ITIH5, JUP, KCNK6, KDELR1, KDELR2, KDELR3, KDR, KLF5, KLHDC8B, KRT18, KRT19, KRT8, LAMA5, LAMB1, LDHA, LDOC1, LEPROTL1, LGALS2, LGALS3, LGALS3BP, LLGL2, LMAN1, LMCD1, LMNA, LMO7, LNPEP, LOXL1, LRATD2, LRP2, LRRC1, LRRC75A, LSR, LUM, LURAP1L, LY6E, MAML2, MAN1A1, MBP, MCTP2, MDK, MFAP2, MFAP4, MFGE8, MGMT, MGP, MIF, MME, MMP2, MMP23B, MPG, MRPL14, MST1, MT-CO1, MT1E, MT2A, MXRA8, MYADM, MYL12B, MYL9, MYO1C, MYRF, MZT2B, NACA, NAXE, NCOA7, NDFIP2, NDRG1, NDUFA11, NECTIN2, NEK7, NENF, NHERF1, NME3, NME4, NNMT, NPM1, NPNT, NPW, NPY, NSA2, NUCB2, OAT, OBSL1, OGFRL1, OPN3, OPTN, OST4, OSTC, P4HA2, P4HB, PALS1, PAPPA, PARD6B, PARM1, PAWR, PCBD1, PCDH7, PCOLCE, PDCD4, PDGFA, PDLIM1, PDLIM4, PDPN, PERP, PFDN5, PHACTR2, PITX1, PITX2, PKIB, PKP2, PLA2G2A, PLAC9, PLAGL1, PLAT, PLLP, PLOD2, PLP2, PLPP4, PLS3, PMP22, PODXL, POLE4, PON2, POSTN, PPDPF, PPIB, PPIC, PPP1R16A, PRCD, PRICKLE1, PRPH, PRSS35, PRSS8, PSME1, PTGDS, PTGES, PTK7, PTPRF, PXK, PYCR1, QPRT, RAB11FIP1, RAB13, RAB25, RAB34, RAB38, RABAC1, RACK1, RAMP1, RAMP2, RASSF7, RBP2, RBP7, RBPMS, RDH10, REC8, REXO2, RFLNB, RGS4, RHOB, RHOC, RHOD, RPL10, RPL10A, RPL11, RPL12, RPL13, RPL13A, RPL14, RPL15, RPL17, RPL18, RPL18A, RPL19, RPL21, RPL22, RPL22L1, RPL23, RPL23A, RPL24, RPL26, RPL27, RPL27A, RPL28, RPL29, RPL3, RPL30, RPL31, RPL32, RPL34, RPL35, RPL35A, RPL36, RPL36A, RPL36AL, RPL37, RPL37A, RPL38, RPL39, RPL4, RPL41, RPL5, RPL6, RPL7, RPL7A, RPL8, RPL9, RPLP0, RPLP1, RPLP2, RPS10, RPS12, RPS13, RPS14, RPS15, RPS15A, RPS16, RPS17, RPS18, RPS19, RPS2, RPS20, RPS21, RPS23, RPS24, RPS25, RPS26, RPS27, RPS27A, RPS28, RPS29, RPS3, RPS3A, RPS4X, RPS4Y1, RPS5, RPS6, RPS7, RPS8, RPS9, RPSA, RRAS, RRBP1, RSRP1, RYK, S100A10, S100A13, S100A14, S100A16, S100A6, SARAF, SCRN2, SDC4, SELENBP1, SELENOM, SEMA3B, SEMA3D, SERPINA1, SERPINB6, SERPINH1, SEZ6L2, SFRP2, SH3YL1, SLC1A5, SLC2A4RG, SLC40A1, SLIT2, SLIT3, SMIM1, SMTNL2, SNRPD2, SORBS3, SOX6, SPARC, SPINK1, SPINT1, SPINT2, SPON2, SPRR2F, SQSTM1, SSR2, SSR3, SSR4, ST3GAL1, STARD10, STK26, SUCLG1, SUCLG2, SYNPO2, SYPL1, SYT10, TAF1D, TAGLN2, TENT5A, TFPI2, TMBIM1, TMED9, TMEM141, TMEM151A, TMEM18, TMEM256, TMEM258, TMEM263, TMEM45A, TMEM59, TMEM88, TMEM98, TNFAIP8, TNFRSF12A, TNNT1, TNNT2, TOMM7, TPD52, TPD52L1, TPM1, TPM2, TPT1, TRAM1, TRAPPC2L, TRIP6, TRNP1, TSPAN8, TSPO, TSTD1, TUBA1C, UGP2, UPK3B, VASN, VTN, WNT2B, WNT5B, WT1, XBP1, YBX3, YIF1A, YIPF2, ZNHIT1
Column: pnas.2123476119.sd01.xlsx-Dataset_1E-Marker_genes_of_clusters_in_the_organoid-microglia_coculture_epithel

Genes (259): A2M, ABCA1, ABCG2, ABL2, ACOT13, ACTR3, AGPS, AHI1, AHNAK, AIFM2, AKR1B1, ALAS1, ALCAM, ALDH1A2, ANXA1, ANXA11, ANXA2, ANXA5, AP5B1, APLP2, APOC1, ARF1, ASAP1, ATF3, ATP1A1, ATP6V1A, BAG3, BCAP31, BCL2A1, BHLHE40, BHLHE41, BLOC1S2, BLVRB, C5AR1, CA2, CALR, CAMP, CAVIN1, CCDC88A, CCRL2, CD63, CD83, CD9, CDKN1A, CDS2, CFLAR, CHI3L1, CHIT1, CHMP5, CIRSR, CLTC, COXFA4L3, CPM, CSF1, CSTB, CTSB, CTSD, CTSL, CTSZ, CYP1B1, CYP27A1, CYSTM1, DAB2, DENND4C, DNAJA1, DNAJC3, DNTTIP2, DYNC1H1, DYRK2, ELOC, EVL, FABP5, FAIM, FARP1, FBP1, FDX1, FGD6, FGR, FLNA, FNIP2, FRG1, FTL, G6PD, GALM, GAS2L3, GCLM, GDF15, GHITM, GLA, GLRX, GLRX2, GLRX3, GM2A, GPNMB, GPR183, GPX3, GSR, HCST, HSP90AA1, HSP90AB1, HSP90B1, HSPA1A, HSPA1B, HSPA4, HSPA5, HSPA8, HSPA9, HSPD1, HSPH1, IDH1, IGSF6, IL1RN, IL27RA, INHBA, IQGAP2, ITGAX, JUN, KIAA0930, KIF1B, KLHL6, KLK4, LAMP1, LGALS3, LILRB4, LIMK1, LIPA, LITAF, LPL, LYZ, MANF, MAP1A, MATK, MCOLN3, MDH1, MDM2, MFHAS1, MFSD2A, MGLL, MITF, MLLT11, MPP1, MRAS, MREG, MSR1, MT-ND2, MTHFD2, MYL9, NABP1, NCEH1, NCF2, NFE2L2, NOP10, NPC1, NR1H3, NRIP3, NRP2, NSF, OGFRL1, OSBPL8, P2RX4, P2RX7, PALLD, PDE3B, PDE4DIP, PDIA3, PDIA4, PDIA6, PDLIM4, PELO, PHACTR1, PHPT1, PKM, PLA2G7, PLD3, PLEK, PLEKHO1, PLIN2, PRDX6, PRKCB, PSMA1, PSMA4, PSMA7, PSMB2, PSMB3, PSMB5, PSMB6, PSMB7, PSMC3, PSMC5, PSMC6, PSMD1, PSMD11, PSMD12, PSMD13, PSMD14, PSMD2, PSMD6, PSMD8, PTPRE, RAB1A, RAB20, RAB7B, RALA, RARRES2, RBM11, RDX, REL, RGCC, RPS27L, S100A11, SAT1, SDF2L1, SELENOK, SGK1, SH3BGRL3, SH3BP5, SLC1A3, SLC29A3, SLC38A6, SLC44A1, SLC7A11, SOAT1, SPAG9, SPART, SPTAN1, SQSTM1, ST13, ST3GAL5, STIP1, STX4, TALDO1, TDP2, TIMP3, TMEM205, TMEM38B, TMEM70, TNFRSF12A, TNFSF14, TNFSF15, TOMM40, TRMT112, TUBA4A, TUBB4B, TXN, TXNL1, TXNRD1, UBB, UBC, UBE2M, UBXN4, UCHL1, UFD1, UGCG, UQCRC2, USP14, WARS1, ZFAND5, ZFP36L2, ZFYVE16
Column: pnas.2123476119.sd04.xlsx-Dataset_4A-Differentially_expressed_genes_of_MGLs_and_microglia_in_organoid_vs_clusters_of_Popova_et_al_axon_tract-associated_microglia

Paper: PMC9618131 (part 3 of 4)
